Paper: PMC11920148
Source: Rummagene, which extracts columns of genes from supplementary tables. Genes are given as human symbols even where the study used another organism, and not in the table's order.

Column: Table2.xlsx-DisGeNET-Gene
Genes (91): ACVR1, ADAR, ADRA2A, AGER, AKAP12, ALB, APOA1, AQP5, ASCL1, BAX, BCL2, C3, CASP3, CASP8, CAT, CAV1, CCL2, CCL4, CXCL2, CXCL6, CYP1A1, EDN1, ELANE, EPHX1, EPHX2, F2, F3, FADD, FAS, FASLG, FCGR1A, FCGR2A, FCGR2B, FGA, FLT1, GJA1, GOT1, GSR, HMGB1, HMOX1, ICAM1, IFNG, IL10, IL13, IL17A, IL18, IL1B, IL1RN, IL2, IL33R, IL4, IL6, ITGB2, KDR, MFN1, MFN2, MMP2, MMP7, MMP9, MST1R, MYLK, NFE2L2, NOD2, NOS2, NQO1, OPA1, P2RY12, PAK1, PAWR, PECAM1, PLA2G2A, PLAU, PPARG, PROCR, PTGS2, SCGB1A1, SERPINE1, SFTPD, SLPI, TFF1, TFF2, TGFB1, THBD, TIMP2, TLR4, TNF, TNFAIP6, TXN, VEGFA, VIP, XDH

Column: Table2.xlsx-NCBI-Symbol
Genes (158): A2M, ACE, ACE2, ACVR1, ADORA2A, AGER, ANGPT1, ANGPT2, APOA1, ARHGAP15, ATF4, ATG7, AZU1, BECN1, BIRC5, CACNB4, CACYBP, CAV1, CCDC148, CCL17, CCL3, CCR2, CD274, CD40LG, CDC42BPA, CDKN1A, CEBPB, CEBPG, CFTR, CLDN5, CNR2, COP1, CRBN, CRP, CTLA4, CXCL16, CXCL8, CXCR6, DDAH2, EDN1, EZH2, FANCL, FAS, FASLG, FCGR2A, FGF7, GAS6, GLP1R, GRM5, GRN, GSK3B, GSN, GZMB, HGF, HIF1A, HMGB1, HMOX1, HSF1, ICAM1, IFNG, IL10, IL17A, IL18, IL1B, IL1RN, IL27, IL2RB, IL32, IL33, IL4, IL4R, INPP5D, IRAK3, ITGA5, ITGAV, ITGB4, JUN, LIF, LRP2, LTB4R2, MANF, MAP2K1, MAP2K2, MAP3K1, MAP3K7, MAPK9, MAS1, MFN1, MST1R, MT2A, MTOR, MUC1, MYCN, MYLK, NAMPT, NFE2L2, NFIX, NFKB1, NLRP3, NOS3, NPPB, NTN1, NUCB2, PARK7, PDCD1, PDK4, PEAR1, PICK1, PIM1, PLAU, PLCE1, PPFIA1, PPP2CA, PTGS2, PTX3, PYCARD, RAC1, RBM3, RHOA, RNF13, ROCK2, S100A12, S1PR3, SCARB1, SCARB2, SCNN1B, SERP1, SERPINB1, SESN2, SFTPB, SIGIRR, SIRT1, SLC44A2, SNX12, SOX18, SOX6, SPP1, SRPK1, SRSF1, STEAP1, STIM1, TAB2, TGFBR2, TGFBR3, THBS1, TIMP1, TIPE3, TIRAP, TLR2, TLR4, TNC, TRAF6, TRIM21, TRPV4, TSPAN1, USP9X, VASP, YWHAB

Column: Table4.xlsx-STRING_network_default_node-display_name
Genes (147): ABCC1, ACE, ACHE, ADAM17, ADORA1, ADORA2A, ADRA2A, ADRB1, ADRB2, AKR1B10, AKT1, AKT3, ALK, ALOX5, ALOX5AP, ALPL, APEX1, APP, AR, ATM, BCL2, BDKRB2, BLM, BRAF, BRD4, C5AR1, CA9, CASP1, CASP3, CASP8, CCKBR, CCR2, CCR3, CCR4, CCR5, CD38, CDK2, CFTR, CHKA, CHRM3, CHRNB4, CREBBP, CTSB, CXCR1, CXCR2, CXCR4, CYP1A2, CYP27B1, CYP2A6, CYSLTR1, DPP4, DPP9, DRD2, DRD4, EDNRA, EGFR, ELANE, ERBB2, ESR1, ESR2, F10, F13A1, F7, F9, FGFR1, FLT1, GBA1, GSK3B, HDAC1, HDAC2, HDAC3, HDAC6, HIF1A, HMGCR, HSP90AA1, HTR2A, HTR3A, IDH1, IDO1, IKBKB, IL2, ITGA4, KDM1A, KDM4C, KEAP1, LCK, MAOA, MAPK1, MAPK14, MAPK3, MCL1, MDM2, MET, MIF, MME, MMP1, MMP2, MMP9, MTOR, NAMPT, NFKB1, NOS2, NOX4, NPC1, NQO1, NR3C1, NR4A1, NTRK3, OPRM1, PARP1, PDE4A, PDE5A, PGR, PIK3CD, PIM1, PIN1, PLA2G10, PLA2G2A, PLA2G4A, PLAU, PPARG, PPIA, PRKCA, PRKDC, PTGER4, PTGES, PTGS2, PTK2, REN, ROS1, S1PR3, SCN2A, SLC22A12, SLC6A3, SLC6A4, SSTR2, TACR1, TERT, TGFBR1, TLR4, TLR7, TNF, TOP1, TOP2A, TRPV1, XDH, XIAP

Column: Table1.xlsx-SEA-Target_Name
Genes (44): ABCC1, ABCG2, ACHE, ACP1, ADRA2A, ADRA2C, AKR1B1, ALDH1A2, ALDH1B1, ALOX5, ALPI, AMY2A, CA12, CA4, CA7, CBR1, CBS, CD22, CYP1B1, CYP2C8, DAPK1, ELAVL1, ELAVL3, ERAP1, FASN, GLO1, GPR35, IL2, KCND3, LPO, MPG, NEK6, NMUR2, NOX4, NUAK1, P4HB, PKN1, PTPRS, RPS6KA3, SLC28A3, ST6GAL1, SYN1, TYR, XDH

Column: Table1.xlsx-SwissTarget-Unnamed_1
Genes (99): ABCG2, ACHE, ADORA1, ADORA2A, ADORA3, ADRA2A, ADRA2C, AKR1B1, ALDH2, ALOX12, ALOX15, ALOX5, APP, AURKB, AVPR2, CA1, CA12, CA13, CA14, CA2, CA3, CA4, CA6, CA7, CA9, CAMK2B, CCR1, CD38, CDK1, CHEK1, CHEK2, CSNK2A1, CXCR1, CYP19A1, CYP1B1, DAPK1, DRD4, EGFR, ESR1, F10, F2, FLT3, GLO1, GPR35, GSK3B, HSD17B2, HSP90AB1, IGF1R, IL2, INSR, KCNA3, KCNH2, KDM4E, KDR, KISS1R, MAOA, MAPT, MCL1, MET, MMP13, MMP2, MMP3, MMP9, MPO, MYLK, NEK2, NMUR2, NOX4, NQO2, PDE5A, PIK3CG, PIK3R1, PIM1, PKN1, PLG, PLK1, PRKACA, PRKCA, PRKCB, PRKCD, PRKCE, PRKCG, PRKCH, PRKCZ, PTGS2, PTK2, PYGL, RPS6KA3, SERPINE1, SLC29A1, SQLE, SYK, TDP1, TERT, TNF, TOP2A, TP53, VCP, XDH

Column: Table1.xlsx-SuperPred-Unnamed_3
Genes (65): ABCD2, ACACA, ACACB, ADRB1, APEX1, BLM, C5AR1, CDK2, CFTR, CHKA, CHUK, CLK4, CSNK2B, CXCR4, DCUN1D1, DPP9, DUS3L, EGLN1, F13A1, FFAR4, FPR1, GBA1, GLRA1, GPR17, GPR6, GRIA2, GRK5, HDAC2, HIF1A, HSD17B10, KCNA5, KDM1A, KDM4C, KEAP1, KLF5, LDHB, MAP2, MC5R, MCHR1, MIF, MTOR, NAAA, NFKB1, NOS2, NPC1, NR1I2, NR3C2, NR4A1, NTRK3, PDE3A, PDE3B, PIN1, PLAT, QRFPR, RORB, RXFP1, S1PR5, SCN2A, SCN3A, SERPINE1, TFPI, TLR4, TOP2A, TRIM24, XDH
